Paper: PMC13651307
Gene lists read by software from the paper's tables and supplementary files (Rummagene). Names were converted to human gene symbols, whatever the organism studied; row order is not kept.

Column: v1.xml-Table_3-Gene_symbol
Genes (16): COL1A1 CDH1 MUC20 LRIG1 PAEP CCN2 GAPDH SPP1 MUC1 PROM1 TOP2A PGR KRT7 ESR1 PCNA EPCAM
